Paper: PMC10260401
Gene lists read by software from the paper's tables and supplementary files (Rummagene). Names were converted to human gene symbols, whatever the organism studied; row order is not kept.

Column: 41588_2023_1377_MOESM3_ESM.xlsx-Supplementary_Table_11-Unnamed_6
Caption: (59%) that mapped to blood cell traits, lipids and plasma protein levels (Supplementary Table **11**)  Table 11: Ancestry-specific eQTLs that were reported in the NHGRI-EBI GWAS catalog. Table 12: Colocalization results for identified ancestry-specific eQTLs and 28 traits in PAGE. Trait–eQTL pairs with a PP of colocalization (PP.H4.abf) of >0.50 are reported
Genes (60): HRK CBR1 GTF2H4 KCNK17 C4BPA KIAA2013 ARF4 CD36 HBM PF4V1 CYBC1 TYMP EXOSC5 ELL RAP1GAP MFN2 NRG1 CXCL5 SPSB2 ATAD3B NUDT15 ABAT PPIE NUDT8 HP HEATR3 RBM15B SPRYD4 SMIM1 TNFSF13 SPINK2 PNRC1 ITIH1 NEDD8 LRRC25 STN1 ARFIP1 TINF2 ARIH2 GPR160 UVSSA SYK BLTP2 CSTB PRORP RIPK1 MYBPC3 KIF1B RETN MEF2D CDK10 HBA2 SKAP1 NME1 HMBS CCNI2 ICAM4 FBXW8 PILRB DCLRE1B

Column: 41588_2023_1377_MOESM3_ESM.xlsx-Supplementary_Table_11-Unnamed_20
Genes (44): SPRYD4 GPR160 NME2 CYBC1 TNFSF13 CDK10 ICAM1 NUFIP2 TGFB1 RETN PMFBP1 SLMAP PF4V1 CXCL5 C4BPA HBM KCNK16 CSTB CBR1 TINF2 KIF1B SMIM1 IQGAP3 SPINK2 NUDT15 ATAD3B FN3K ELL SPSB2 NRG1 METTL22 LRRC25 CD36 STN1 SYK ARFIP1 GLS2 HBA2 TYMP USP48 FAM234A CCDC27 HRK MFN2

Column: 41588_2023_1377_MOESM3_ESM.xlsx-Supplementary_Table_11-Unnamed_21; 41588_2023_1377_MOESM3_ESM.xlsx-Supplementary_Table_11-Unnamed_24
Genes (37): CYBC1 PPIE PPP2R3C SMIM1 MFN2 PBRM1 DOCK3 ARIH2 SLMAP CD36 SYK GPR160 ARFIP1 TYMP PILRA SPSB2 KIF1B IQGAP3 USP48 TGFB1 UVSSA TBX10 SKAP1 C4BPA NUDT15 METTL22 SEPTIN8 FAM234A ATAD3B HBA1 CDK10 RIPK1 ELL AP4B1 HBM QARS1 NRG1

Column: 41588_2023_1377_MOESM3_ESM.xlsx-Supplementary_Table_11-Unnamed_22
Genes (14): SPAG9 MUC22 CXCL6 PMFBP1 MYBPC3 SPINK2 LRRC25 STN1 NUFIP2 VPS11 C4BPB HRK CSTB KCNK17

Column: 41588_2023_1377_MOESM3_ESM.xlsx-Supplementary_Table_11-Unnamed_23
Genes (11): HMBS HBA2 C4BPA RETN PF4V1 REST KCNK16 SPI1 NME1 SLK SSBP4

Column: 41588_2023_1377_MOESM3_ESM.xlsx-Supplementary_Table_12-Unnamed_7
Genes (76): RC3H2 ABCD1 HBA1 SFMBT1 CDKN1A TMEM258 G6PD SLC37A4 CREB5 CETP DDR1 ANKRD35 NUDT5 MED24 GDAP2 H2AC19 CEP250 DOCK7 ATXN2 GFOD2 CDKN1C SH2B3 SCGB1C1 NOTCH2 BAK1 ATP5MC1 MAU2 LEMD3 REEP3 ANKRD9 ATP13A2 ZBTB38 EHD3 POLR3GL CBL ZNF638 UBE2Z NXF1 HBD VAV3 SLC20A2 LAMTOR2 BCL2L15 TPM4 HABP4 PHF1 SMIM19 ATP6AP1 PSMC5 HMGA1 ANK1 BCL7B WDR3 HBM HBA2 STRADA ITGA10 ATP1B1 ANKRD34A NBPF20 PHETA1 DENND1A NCOA6 CAMK1D CERT1 FADS1 CD36 HP ACKR1 TXNIP SLC12A3 SIRT3 TIPE2 MAP3K3 NBPF1 TMC6

Column: 41588_2023_Article_1377.pdf-31-Unnamed_0
Genes (7): CBR4 TOMM5 LY6G5B SSH2 PPT2 ARF6 PSMD3

Column: 41588_2023_Article_1377.pdf-31-Unnamed_2
Genes (9): ZPBP2 MVK TMEM258 CENPT FKBP15 ACP2 ATP11B NR1H3 FGFRL1
